Paper: PMC11301934 (part 4 of 4)
Gene lists read by software from the paper's tables and supplementary files (Rummagene). Names were converted to human gene symbols, whatever the organism studied; row order is not kept.

Column: 12864_2024_10574_MOESM10_ESM.xlsx-CHH_P_Genes-Gene_Symbol
Genes (6): LMO3, KLF7, KIF14, PRKAG1, KIAA0319, TRERF1
